Gene lists read by software from the paper's tables and supplementary files (Rummagene). Names were converted to human gene symbols, whatever the organism studied; row order is not kept.

Genes (6): AIPL1, GUCY2D, LCA5, RPE65, RPGRIP1, SPATA7
Column: ijms-19-00753.nxml--Cell_Line
Caption: A summary of the genetic and clinical information for each individual is shown in **Table 1**  Genetic and clinical information of the individualsCON1CON2CON3LCA1LCA2LCA3LCA4LCA5LCA6HET1

Paper: PMC5877614
